Source: Rummagene, which extracts columns of genes from supplementary tables. Genes are given as human symbols even where the study used another organism, and not in the table's order.

Genes (18): ALKBH3 ALKBH5 HNRNPA2B1 HNRNPC IGF2BP1 IGF2BP2 IGF2BP3 METTL14 METTL16 RBM15 RBMX VIRMA WTAP YTHDC1 YTHDC2 YTHDF2 YTHDF3 ZC3H13
Column: 41420_2025_Article_2867.nxml-Table_1-Type

Paper: PMC12808717
